Paper: PMC10803568
Source: Rummagene, which extracts columns of genes from supplementary tables. Genes are given as human symbols even where the study used another organism, and not in the table's order.

Column: Table2.XLS-Sheet1-Primer_used_for_qPCR_in_the_present_study
Genes (11): BAX, BMP4, CCND1, CCNE1, CDK4, EGF, FGF2, GAPDH, GDNF, MYC, PCNA

Column: Table7.XLS-Sheet1-Unnamed_3
Genes (43): ADAP1, APLN, C1R, COL12A1, CPNE2, CTNNBL1, DNAJB13, DUSP6, EMILIN2, ERRFI1, FAM234B, FBRSL1, GREM1, KCTD20, KLF2, KRT18, MAST2, MAZ, MCAM, MCF2L, MUC1, NAV2, NFRKB, NOL6, NOM1, NRGN, NRP2, OBSCN, PRDM2, RALGDS, SACS, SEPTIN6, SKOR1, SLC2A4RG, SLC6A17, STXBP5L, TNXB, TTC9, TULP4, VASH1, VPS13D, WWC3, ZNF518B
